Paper: PMC11593331
Source: Rummagene, which extracts columns of genes from supplementary tables. Genes are given as human symbols even where the study used another organism, and not in the table's order.

Column: cells-13-01875.nxml-Table_1-Receptor_Enzyme_Ligand
Genes (6): OPN1MW, FAAH, NAPEPLD, MGLL, ABHD6, CNR1
